Paper: PMC11165836
Source: Rummagene, which extracts columns of genes from supplementary tables. Genes are given as human symbols even where the study used another organism, and not in the table's order.

Column: 12935_2024_Article_3392.nxml-Table_1-Name
Genes (8): HHLA2, CD80, CD276, PDCD1LG2, ICOSLG, NCR3LG1, VTCN1, CD86
